Source: Rummagene, which extracts columns of genes from supplementary tables. Genes are given as human symbols even where the study used another organism, and not in the table's order.

Genes (1519): FLRT2, MOGAT1, AARD, ZNF479, ASB15, SOWAHC, HPD, RGS9BP, FOLH1, RNF128, PPARGC1B, PRKG2, GLYATL2, PLEKHA7, NTN5, C10orf71, ADGRG4, NEU2, SMOC2, CELSR1, ATOH1, HMCN2, GHRHR, AGTR1, GPR139, GABRA5, GJB4, MYT1L, PROK2, KBTBD12, POU3F3, MCC, RXRG, TMEM244, HKDC1, HCAR3, BAIAP3, VTN, ABAT, DMRTA2, SATB2, DUSP9, THBS4, KLK4, VEPH1, DUX4, TNNI2, SLC39A12, PHGDH, TRPV4, TC2N, PRPS1L1, XKR9, ATP4A, MTMR11, BCL2L12, OAF, MYBL2, HMX2, PALM3, FEZF2, CRB2, MSLN, CHIA, KRT7, OR5C1, ANO6, GOLGA8K, LACTBL1, MICA, GRIK1, ABCG4, TNNI1, HES3, ATP1A4, SUCLG2, CCR2, CMTM3, SLC22A16, SOX21, ACTN1, TSKS, RUNX3, LAMC1, SIX6, LRP1, PEX5L, GOLGA8N, GLRA3, PTGIS, CABS1, SV2C, FZD2, POU4F2, EIF5A2, VASH2, WNT10A, SIM1, PTCH1, HDC, LGR6, PDGFRA, CCN4, LY6D, HTR1A, ABCA9, OR10A2, EDN2, ZNF716, C7orf33, ERBB4, ARL4D, CLDN34, CDX1, ESRRB, ANKRD33, USH1G, SMTNL2, ATP10B, OVOL2, DMGDH, PCDHB8, C1S, IRX6, SNTG2, GALNT15, FOXL2NB, CSRP2, MTMR7, YPEL2, BTBD17, MT1E, TAL2, HTR3A, EPHA8, OR2AT4, KCNJ10, DAPK1, NUAK2, PLXNA2, TES, HOXB2, SEMA6A, PTPRZ1, XKRX, PLA2R1, DPYS, FLNA, LRRK1, CCDC172, SPHK1, AGBL1, REEP4, SLC38A5, CAPN8, NBPF26, DENND2C, CCER2, PRPH2, DSCAML1, PIRT, SPATA20, MAP1LC3C, NLGN4X, AMN, NID2, EVC2, PALMD, SYNPO2, CPXM2, KCNV2, GK2, PCNT, FGF23, PI16, TPO, SNCAIP, ZNF385D, KLF1, OR11H12, DLX2, FBXO47, CABP1, CLEC2A, SHROOM2, GCM1, SOX3, CACNG8, EHHADH, NPVF, POTEJ, EPB41L4B, PTX3, ELF5, COL9A2, RHBG, KIAA1210, B3GNT7, CES3, SLC44A3, OR11H2, SLITRK4, BSPRY, CD3E, CCND1, SLC4A10, ABCC3, TTBK1, MEPE, ZC3H12C, LCNL1, GOLGA6L2, HNF4G, TRPC5OS, RFPL4B, EVC, TYRO3, TMEM144, DYNC1I1, PMP22, LTC4S, GFRA1, TCF23, BARHL1, APLNR, TIMP4, PMAIP1, KCNT2, RND3, CTDSPL, LONRF3, DRP2, MC5R, DNMT3L, NOTUM, RTP5, CH25H, MS4A4E, FGF18, PHLDA1, GFAP, HLX, ICAM5, PCDHA1, RND1, CRISPLD2, TTPA, TNIK, TBC1D26, C3orf22, HOMER3, UNC5C, ADRA2B, IL15, TAC1, HFE, TMEM132B, ZC3H12A, CCNB3, FRMPD1, KRT16, PCDHB15, TLX3, SLITRK2, CMKLR1, GPR3, PAPPA2, CFAP47, PTCH2, HS3ST3A1, HAS3, OTOP2, ZSCAN4, RD3, IQANK1, SSTR2, GDF7, HMG20B, PPP3R2, MYOCD, NPHS1, CHN2, ANKK1, PNCK, NRN1, OR13D1, THBD, MSN, TLL2, TMPRSS6, NOTCH3, CACNA1F, IFNLR1, FLNC, ITPR2, OBP2B, GPR37L1, TRPM3, PLD6, MYO3A, OR1F1, RDH10, OLFML2B, HHATL, BCL6B, MAB21L2, GPR68, IL25, VGLL3, HMGCLL1, PNMA3, ANKRD30B, TPM2, A4GALT, PIP4K2A, RCVRN, IMPDH1, TBX21, KCNQ5, SLC6A5, MROH2B, RSPO3, ATP2A1, ZFP36L1, BARD1, TAL1, OR5V1, SCEL, PPP1R17, NCMAP, PABPC5, ASCL1, ADISSP, RHBDF1, SLC17A7, PITX2, RLN2, AK7, RAB17, ANGPTL5, ATOH7, INS-IGF2, TGFB1I1, FAM181A, CACNA1G, NFAM1, PAWR, ABCA6, SMCO3, HK3, RLN1, ALDH1A3, APOD, PIGZ, TLE4, LKAAEAR1, GCK, FRZB, CNIH2, SFRP1, SPOCD1, PRSS12, SCN5A, SPMIP4, SIX1, LMO1, CTDSP1, AK1, IQCJ-SCHIP1, EMP3, BICDL1, NOTCH1, CHRM4, PTGER2, DCLK3, SOCS3, ASIC1, ROM1, COL9A1, GRHL3, RHO, EYA4, PCDHB6, CRIP2, CD1C, FBN3, TIGAR, GCGR, NKAIN4, ARL4C, NOTO, MYZAP, LYPD2, BLK, XIRP1, CES4A, NTSR2, MSX2, ERAP2, TNN, DDIT4L, PRDM16, ENPP2, CD226, CHST8, KNG1, JPH4, CLCNKA, MAGEA12, ADGRD2, SLC24A4, YAP1, GRP, STX3, IGFBP6, KCNK12, MARCO, TPD52, GPR37, ALDH1A2, SLC7A2, CLIC1, YBX3, AANAT, TSPAN18, DRGX, BHMT2, ANKRD33B, ZNF467, MYH7, TRIM49B, EMX1, LGR5, NBPF10, ZMAT4, PALM, KCNJ12, HES1, ANGPTL2, ETV3L, ARGFX, DRAXIN, CSH1, CFHR1, METRN, QKI, PHYHD1, ISLR, RPH3A, GABRG2, PDZD2, LHX5, C1RL, KCNK5, ST8SIA2, HHIP, INPP4B, PPP2R2C, OLIG3, TMEM233, ZDHHC22, ANO1, CCDC190, FGF10, CCDC169, LIN28A, CCL26, LRP5, FZD9, PLSCR5, HOXD9, LMX1A, ITIH5, NTN1, GABRR3, FGD3, SPOCK3, CSH2, GPR88, PDE3A, MAPRE2, MYCN, PDE11A, TWIST2, MMEL1, HOOK1, ELSPBP1, GLRA1, TULP1, LMAN1L, OSBPL2, SFN, TNXB, ADAMTS15, MAGEA6, GRIK3, NOTCH2, PAQR9, PLXNB2, MAMSTR, ATP1A3, FABP7, OR2A1, LCN15, RPGRIP1, MSRB3, C3orf80, PTGIR, CYP27C1, TCF19, RIN1, AKNAD1, ABTB2, EPHB4, VSIG10L, PTGFRN, DDI1, EEF1A2, ANKRD29, PRAMEF25, OLFM4, BIRC7, CDK2, PI15, FBXO2, PLEKHG4B, TEX15, DRC11, MCF2, UBASH3B, ID4, CABP2, LIN28B, KCNIP4, PDE6H, CTSC, COL3A1, KLHL1, RGS10, SPINK6, PRL, OR2J3, TRIM56, KCNA3, MDFI, GRIN2C, KANK2, GBX2, FBLN5, SOX13, CRB1, CPA5, KLHL4, RBP3, GLI2, NNAT, PLEKHG3, CLXN, PSRC1, SYT6, DLX3, MYT1, CYBRD1, STPG3, GNGT1, SEC14L5, SPACDR, ISM2, ENAM, XPNPEP2, EPO, SEMA3E, STAC, TF, MAFF, GCH1, ACY3, MEDAG, BCO1, MRC1, KCNJ18, TRPS1, FAXDC2, RIMS1, LPL, NRIP2, PCDHGA1, CLEC2L, WNT9A, TRPC5, CACNG7, SYNJ2, TFAP2D, PDE5A, ERF, RD3L, CPLX3, SERPINI1, SLC16A6, SLC51B, SPNS2, CA3, PSD4, FZD5, LGALS1, CHRM2, LRTM2, ADCY1, OR1L6, ANO2, EVA1C, ABCA7, SLC19A3, FOXB1, SCN2A, ANKFN1, TACR3, DSP, BARX2, GNGT2, FAT1, ADGRE5, NIM1K, KIF21B, APOBEC3D, ATAD3C, NECTIN3, SLC22A6, PIWIL2, NRL, ASS1, HSPB8, CYYR1, PCDHGA3, SUPT20HL2, GCNT2, PTF1A, EOGT, RFPL4A, CLEC4D, P2RY2, ARHGAP15, SLC27A6, CACNA2D3, CXCL6, GABRR2, CEP126, CACNA2D1, PITX1, MYOZ3, LYPD8, ALX4, AIPL1, ATP10D, GRIA3, ARHGAP28, TSHZ1, PIM2, GLRA2, ABLIM3, EGFLAM, ADCYAP1R1, PPP2R2B, BACE2, ETNPPL, AQP5, BMP10, RAB36, AR, RPS6KA6, TMEM215, TP73, EDNRB, GIPR, MRAP2, SERPINA3, MPP4, FOXQ1, SIM2, PCGF5, TRPM8, OR11H1, INHBE, CA9, CABP5, CPNE6, SOX2, ANXA2R, CDH24, B3GNT2, CAMKV, POTEE, USH2A, RGN, F5, ILDR2, IRX1, OTOGL, SLCO4C1, BBX, NMUR1, KIFC3, REST, FAT3, ADAMTS12, SEZ6, PTPRO, AGRN, TRDN, SLC6A18, MPZL3, OSBP2, NEUROD2, LCE1E, RAMP1, LNX2, PHF3, PDPN, MSR1, HES5, EPHB3, IGSF21, GALR1, HUNK, C1QL1, ZAN, COL14A1, HLF, HEPACAM, DAND5, EPN3, SDC2, KRTAP10-6, KCNS2, TRIM58, PKP1, ASTN2, PPP4R4, DBI, TOX3, BOC, NTSR1, LRRC61, SMYD1, HAPLN3, APCDD1, TRIM61, RIPPLY1, PDE1A, CYTL1, PRIMA1, CHGB, LFNG, DNAAF3, ARAP3, DLC1, NID1, MORC1, PCDH17, FIBCD1, RP1L1, PPP1R1C, NETO1, GPR6, DAPK2, TGFB3, ESX1, RALYL, GDPD5, ZFP42, NBPF19, PNPLA3, IFNL1, IMPG2, GPR63, MID1IP1, ENPP1, SH3GL3, HAP1, ZNF516, PCSK9, GLP2R, LRTM1, IGFBP2, PAX1, DCAF12L1, EMILIN1, WNT3A, VCAM1, KCNB2, PDE2A, MGP, WNT5B, SCUBE1, DNAH17, SCN7A, VSTM4, PLD2, TRIM49, NABP1, CIMAP2, DDX4, MATK, SORCS3, A1CF, MMP11, ESYT2, GADD45G, OR13C9, GRID1, FRMPD4, ATP2A3, POTEF, PTPN20, RTBDN, GALNT14, TRIM49D1, SORBS3, KCND2, LRRC31, SLFN12, CLIP4, IL22, P4HA3, ZBTB38, ANKRD35, F11R, ADAMTS14, THSD4, IL2RA, MDFIC, RCAN2, KL, DOCK5, TTC29, DOCK10, ADAM23, OR1J2, OMD, BAALC, MACROD2, ASB5, CCDC8, GCOM1, KLRD1, CD101, UROC1, SLC22A8, ODAD2, TMEM72, TYRP1, CCDC169-SOHLH2, RP1, FGF6, CPLX4, SMIM22, SLC22A3, DLK1, AKAP4, CDHR1, APCDD1L, HESX1, GRIN3A, KCNJ2, HHLA2, CABLES1, CILP2, FMO4, TMEM266, SERPINB13, CASP7, FAM124B, PPFIBP1, KLK3, C6orf118, PDLIM2, ST18, MGAT5, TMEM154, HEPACAM2, SOX9, SLCO5A1, NOX4, NLRP1, CTXN3, SLC13A3, PLPPR4, DPYSL3, GLI3, C2CD4A, CACNA1S, SMIM10, NGFR, IRF4, SPIB, TMEM171, WFIKKN2, CRYGD, ABCA8, BSX, MME, CYP4F11, TSPEAR, DNM1, CPA2, GNAT1, RSPO2, SSTR3, RANBP3L, IMPG1, KCNK6, GAB1, DGKB, RAB13, PGM1, THBS2, GRIK4, PAPPA, FGFR1, SLC13A2, KCNN1, MRO, COL21A1, FCHO1, ITGA11, GRAMD1B, SPZ1, SPAG6, PON2, EDIL3, DISP3, SLC6A6, CA4, NTF3, SLC6A3, GLYATL1, EOMES, LBX1, TBX18, OPRM1, CPT1A, CLDN4, FAM133A, TRPC7, HS6ST1, PCOLCE2, PCDHGA2, ROBO2, SYT16, BMP8B, CDO1, TTYH1, SNX7, GREM2, SLC2A14, FHAD1, USP2, TTR, NEURL1B, GUCA1C, RGS9, TMEM196, HTRA3, TNFSF14, CNGB3, EPHA6, LRP8, NLRP2, HS3ST5, KIF26A, RASSF8, ITGB6, SLC4A11, SLITRK3, DAB1, HPCA, CAMK2B, DKK1, ADAMTS6, PYY, NGB, LHX3, FSCB, RFX4, MAOA, OSTN, MDGA1, MYO7B, SBK2, DES, FMO2, PLEKHB1, DOK6, OR2B3, STEAP1, PROKR2, ST8SIA1, LECT2, TGFB2, SLC24A2, BRINP2, PPL, CRX, UXS1, RFTN2, ELMOD1, PHACTR2, CNTNAP2, ALX1, SLC45A3, ORM2, ASB18, OR13C2, GABRQ, KCNN3, KASH5, PLPPR3, GAB3, ELFN1, FSD1, PBX1, PPM1H, TEAD2, GLDC, COL27A1, NELL1, CDC42EP5, GAS1, PGR, EYS, FKBP10, PREX1, TDRD9, OR13C5, GYS2, ABCB4, GAREM2, RND2, ZNF488, SCG5, LMO4, SPX, OR13C3, PITX3, ASPDH, COL11A1, IPCEF1, GDA, TRIM51, FOXG1, NPR3, SLC29A1, GFY, NLK, SDK1, H2BW1, HOXC6, MMP25, MC2R, CD19, CLDN1, MPP3, CIDEC, IGDCC3, COL12A1, DAGLA, GLI1, TPH1, HOXD1, GYPA, F3, ARHGEF26, BDH2, P4HA2, OR1B1, SYDE1, CREB5, PNMA6A, COMTD1, TMEM114, FAM174B, CCL2, DMRTA1, GOLGA8M, TTC9, PRAMEF20, SMIM24, KCNE5, BSPH1, LINGO3, RBPMS, TGIF2, GINS4, LRRIQ4, ITGA7, CADPS, CD300LG, SFRP4, MEI4, MEP1A, MIMS2, SALL1, SLC6A11, ABCC12, RARA, OR1Q1, SAG, KIF12, SBSN, TMEM150C, KCNS3, SRGAP1, PIANP, LILRB5, DMBT1, RERG, LRRC38, GNB3, NFATC1, CNTNAP5, INPP5D, KLHDC7A, PRAMEF4, MYLK3, TMEM185B, TEX13B, POU4F3, MYBPC1, GSG1, SAMD7, HAPLN1, OR2W3, CNTN6, GOLGA8O, DDX60, CD70, MAST4, SGCA, ADGRA2, TRIM49D2, MLN, UBE2QL1, POU3F4, OPN5, ERP27, VTCN1, TCF7L1, CNBD1, ARC, AQP1, SMAD3, KCNA5, KLK2, AMBN, ITGA2B, CUBN, ZFP36L2, SEL1L2, GRIA4, FAM178B, PCDHB7, ZNF679, CFH, OGN, BARHL2, AASS, GREB1L, STK32B, FOXD2, DDX31, EPCIP, GATAD2A, FAM180B, LAMA1, SRRM3, RTN4RL1, AQP6, GRM2, CCDC89, RXRA, SOX10, GPR12, PDLIM3, UNC119, TPBGL, TAMALIN, MAP7D3, HTR3B, SPSB4, TMEM200C, GPC4, IL9, TMPRSS13, MT1M, LEMD1, TSPAN9, C10orf105, LAMB2, CHST7, KHDC3L, PTPRR, KCNAB3, NDP, HCAR1, CLC, EGFR, LRRC18, CRLF1, DCDC1, FRMPD2, PDLIM4, ALPK3, ATP2B3, ADH1C, FCER2, PIEZO1, CACNA1C, BCHE, MUC16, NMNAT2, CHD5, RET, MOBP, CDH18, DBH, NET1, FZD1, MC4R, RYR3, DHDH, GATA3, GPR78, NCALD, MAP7, HOXD10, EYA2, QPCT, TNP1, ADGRL2, OXCT2, CRIM1, OLFML3, WNT5A, SGCZ, ZNF804A, NHLH1, ITGB5, L3MBTL4, GPR15, TRPA1, RAB33A, ABCC8, CARNS1, KCNJ11, AQP4, DUSP2, GUCY2D, ABCA12, DLX6, OR2T8, ECE1, ZNF560, PDE1B, GRIP2, PRKD1, RGS2, C2orf80, CKM, NDRG1, NBL1, RARB, P2RX2, S100B, FAM111A, SMOC1, DNTT, GLP1R, ITIH2, PLAT, WT1, IQCF3, KLK11, OTX2, SOHLH2, PLEKHG5, CLCN4, PRDM12, PRNP, PPEF1, ABCA10, STK33, RBM38, TMPRSS2, TM4SF5, ABHD12B, ENTPD2, CACNA2D4, LLGL2, MBOAT1, UBASH3A, COL6A2, JAG2, TCF3, PBX3, CXCL14, XDH, NWD2, AQP2, PRAMEF17, FSTL1, FGD4, HPGD, NR2E3, PYGM, PADI2, CDK18, MFGE8, ESRRG, LYVE1, NTRK2, FCHSD1, DPF3, CCDC54, PRAMEF19, NEUROG1, CARD10, AGBL2, TMEM229B, CES5A, RALB, CFAP54, WNT10B, DRD2, SNAI2, RREB1, CPNE4, SPINK14, MMP15, MCOLN2, NBPF14, EXOC3L1, TANC2, RHOH, NXPH4, CHST1, FOXL2, MYL7, NCKAP5, GSG1L, NYX, DCN, IGF2, BCAN, MMP17, ITPR3, DHCR24, NKX3-1, FAM111B, STOML3, DCHS2, CAMK1D, PNPLA5, TMEM38B, RFPL4AL1, SLC1A7, PCYT1B, CFTR, TM4SF4, OCSTAMP, ACSS3, TREH, PDE6G, EFCAB5, FHL2, CDCA7L, NWD1, LY6H, MYH6, SIK1, SPATA31E1, CATSPERB, RAI14, TEX9, CLCF1, STPG2, TBATA, GNG3, MYADM, MYLK2, INPPL1, SYCP1, TTC9B, TLL1, DMBX1, IGFBP5, POU6F2, FMO3, BCL2, USH1C, PSD, PTHLH, ORM1, CHRM1, PRAMEF26, ATP6V0D2, OTOG, ETV6, SGK1, RAX2, WIPF3, LYPD6, CHRM3, COL6A1, HMGA2, OTOP3, GPRC5C, ITM2C, DNAI2, TNFRSF10D, CASQ1, BHMT, POU3F2, RASL12, GPR62, IGSF3, CFAP91, S1PR1, CHST13, PERP, CSPG5, FAM110D, PXDN, GOLGA8H, PRRT4, CSF2, LRIT2, C1orf94, FGFRL1, UNC5D, CPNE5, ABCA4, ZNF729, CITED1, CHRNA5, NCAN, OTX1, LITAF, TSTD1, KRT222, SPINK5, LAMC3, BAMBI, CXCR4, TBR1, RTN4RL2, BMP5, GBP7, RHOJ, RASSF9, FAM25C, HTR2C, NKD2, IGF2BP2, IRAK3, SLC6A20, CLEC10A, PPP1R1A, EYA1, TMEM229A, VWA1, OR13C4, DACH1, AHRR, LDHB, PLXNA4, SLC13A1, GRM8, LZTS1, RESP18, JADE2, LHX4, CA14, TGM3, SFTPA2, PRR35, TEX11, HES2, PCDHGB1, EMILIN3, MICAL1, DIO2, NR3C2, NXPH1, TRIM49C, DAO, CTCFL, SLC35F2, CDH23, GRPR, CRYBA2, SULT1C4, SLC22A23, ANKRD6, DLX1, PRELP, GOLGA8R, CPLX1, KCNG4, PTH2, ATP2B4, OR2A42, ELFN2, PLEKHA4, SYT4, AP5M1, GLYAT, TSHZ2, TXNDC2, SPMAP2
Column: vdaf194_suppl_supplementary_tables_2.xlsx-DE_genes_SHH_vs_other-Gene_name

Genes (1518): MAGEA12, SERPINI1, SYT4, TSTD1, CCR2, PSD4, LILRB5, FBLN5, ANKRD29, OTOP2, TULP1, TIGAR, VSTM4, MSLN, PIP4K2A, YPEL2, GPR37, GABRR2, CLIC1, TTYH1, AP5M1, LHX4, BLK, ANKRD33B, OR13C2, PPP2R2C, TMEM196, PPL, SYNJ2, AIPL1, RAB33A, CNTNAP5, PNMA6A, GRM8, CD300LG, PHF3, ABCC3, GUCY2D, ETV3L, GOLGA6L2, RD3, SPZ1, PDE6G, IFNL1, EYS, HES5, APCDD1L, ERAP2, PAQR9, PRL, GCGR, ISLR, HDC, ZSCAN4, LRIT2, TIMP4, ATP10D, SLC6A18, POTEF, UXS1, RALYL, DRGX, PRAMEF17, TLE4, CPLX3, ADAMTS15, PDPN, ANGPTL5, GHRHR, FBXO47, ANKK1, CYTL1, ZNF479, ZC3H12A, COL11A1, FOXQ1, TPBGL, LAMC1, SLC2A14, SPSB4, PRAMEF25, CHST13, DUX4, LIN28A, PLXNA2, CHRM2, GABRQ, ZNF679, ZNF804A, CD1C, IQCJ-SCHIP1, NEUROG1, CD70, OR10A2, OR11H12, COL9A2, MPP4, FRMPD4, OSBPL2, PSRC1, FIBCD1, ZNF729, NPR3, CHRNA5, NKD2, MT1E, KRTAP10-6, PAPPA2, DDI1, IGFBP2, STAC, DOCK5, EPHB4, CD101, DNTT, PLEKHG4B, PI16, TMEM154, KIFC3, GRIN2C, ST18, FAM181A, FMO4, KCNK12, TEAD2, MTMR11, ANKFN1, CFTR, ENTPD2, SFRP4, PRAMEF26, HESX1, EOMES, BDH2, FZD9, NYX, PITX3, AKNAD1, HCAR3, MDFI, RAX2, FLNC, KCNE5, NTRK2, BTBD17, MYT1L, KCNN3, CRX, PYY, KRT7, NPHS1, RGS10, OR11H1, FBN3, ITGA2B, TRIM49, ABHD12B, VSIG10L, DMBX1, SNAI2, IMPG1, HEPACAM2, HFE, CACNA2D3, TBR1, HAPLN3, SFRP1, HPCA, IL2RA, ITPR3, ATP1A3, PDE11A, ADGRL2, SIX1, NOTCH3, SCN7A, ELSPBP1, XIRP1, MGAT5, CYP27C1, LYVE1, LLGL2, GLI2, MYCN, FGD3, NXPH1, MEP1A, FMO2, LYPD2, CCL2, HEPACAM, ZNF488, ABCA9, CSRP2, PDE1B, TTC29, PHYHD1, CNBD1, CLCF1, ATOH7, CARNS1, XPNPEP2, HSPB8, PRELP, HOXB2, MYBL2, KCNK5, ZNF716, RBP3, SCEL, RASSF8, SBK2, OR13C5, SAMD7, XDH, MAPRE2, NKX3-1, LCE1E, LZTS1, GOLGA8K, DYNC1I1, PDLIM2, OR2W3, ADH1C, RALB, NETO1, EYA4, FAXDC2, CREB5, CMKLR1, BSPRY, OXCT2, CLEC2L, MID1IP1, TAL2, ADCYAP1R1, MYLK3, POU4F3, IQCF3, CIMAP2, TPD52, PYGM, CTCFL, TMEM38B, COL6A2, DBI, ABCA12, DPYS, PDZD2, ZDHHC22, GNB3, BAALC, DHDH, LPL, RFPL4B, MC2R, PALMD, KCNIP4, NET1, DMRTA2, APOBEC3D, EVA1C, CHST1, IRX1, SPX, LMO1, CNTN6, SAG, PTGER2, PRIMA1, LRRK1, SH3GL3, PPFIBP1, CACNA1G, MGP, HAP1, HMGA2, NTF3, GADD45G, RREB1, MAFF, OGN, CLXN, CDCA7L, TNNI1, PLPPR3, LMX1A, CABP5, MC4R, LRP1, GLI1, C3orf22, IGDCC3, GOLGA8M, ANKRD30B, CADPS, SMIM10, CRIP2, TMEM114, CPNE5, GALNT14, SRGAP1, SPATA31E1, SLC1A7, QPCT, TMPRSS2, WFIKKN2, HTR1A, ABCA8, PPP2R2B, FAM174B, KCNAB3, DSCAML1, PTGIR, CDC42EP5, GRPR, OLFML2B, SALL1, RPS6KA6, SLC6A5, TP73, KCNV2, GRIA4, COL12A1, ADGRE5, GBP7, APCDD1, KIAA1210, TMEM185B, P4HA3, EDIL3, IFNLR1, TMEM229A, TAMALIN, ARL4C, SEMA6A, GOLGA8O, OPRM1, HHLA2, SGK1, OR13C3, TMEM233, CLC, CHRM4, PPP1R1C, CACNA1F, RYR3, THBS2, PLEKHB1, RND2, PCNT, POTEE, DNMT3L, GYPA, SEMA3E, SMIM22, LY6D, HHIP, KLK2, ZFP42, GFAP, LHX3, SYNPO2, PITX1, SDK1, FOXD2, EFCAB5, PI15, MPP3, SNCAIP, ANO6, TSHZ2, STPG3, ANGPTL2, GDPD5, POU3F2, CCDC190, CDK18, FMO3, STOML3, FAM124B, TMPRSS6, EDN2, SORBS3, CAMK1D, LGR5, ENPP2, FZD1, KCNN1, OTX2, BRINP2, PCGF5, TMEM244, ITGB6, ODAD2, RTBDN, RUNX3, BHMT, ABCC12, KLF1, CACNA1C, VCAM1, HPGD, GAB3, AANAT, HHATL, MT1M, STEAP1, SFTPA2, KIF26A, PNCK, GPRC5C, PITX2, LMO4, BACE2, PRAMEF19, DAPK1, INPP4B, CXCL6, DUSP9, ATP6V0D2, OMD, CLCNKA, CCN4, PROK2, PADI2, OLFM4, CPA5, PDE2A, SLC22A23, CABP2, SPNS2, LBX1, USH1G, SLC17A7, KLRD1, PTCH1, SLC22A6, MRO, SCN5A, PPARGC1B, LRRC18, FCER2, CNGB3, CLDN4, RBM38, SUPT20HL2, JAG2, SLC16A6, HOMER3, DAND5, PPP1R17, ANXA2R, LIN28B, LHX5, CTDSPL, ATAD3C, IGSF21, PDGFRA, CITED1, BCL2L12, FABP7, BSX, LTC4S, RERG, SYDE1, SLC6A11, TSPAN18, GLYAT, CNIH2, FOXL2NB, PERP, CDH24, OR2B3, FRZB, ERP27, TM4SF4, CH25H, TLX3, RAI14, CARD10, ARGFX, RESP18, NBL1, KCNJ18, RSPO3, GRP, TRIM58, F5, CA3, MBOAT1, AASS, SOHLH2, GAB1, GRIA3, CCNB3, CAPN8, MRAP2, RHO, LAMB2, SMAD3, KLHDC7A, HMCN2, BARD1, GFY, HOOK1, ARHGAP28, UBASH3A, SDC2, OAF, PDE5A, ARHGAP15, SPIB, NELL1, CCDC54, GPR37L1, DAPK2, RGS2, ATP2B3, FGF18, ROBO2, IGFBP5, NCMAP, GYS2, RDH10, TPH1, AGTR1, FKBP10, MME, SMCO3, PMP22, TNN, EMP3, TRPV4, KIF21B, PLD6, TM4SF5, PHLDA1, STK33, KCNG4, GRIK4, PRKG2, KCNB2, SHROOM2, HNF4G, TCF3, IRX6, PLXNA4, MYOZ3, SLC7A2, BICDL1, RSPO2, MCF2, NR3C2, MYLK2, ADGRD2, ASPDH, STK32B, LRRC38, APOD, ESRRG, SPINK14, DNM1, ESYT2, ADAMTS12, DUSP2, CRIM1, C10orf105, PHGDH, DBH, HES1, KIF12, HTRA3, FRMPD2, SPAG6, RHOJ, RNF128, MOGAT1, YBX3, SOCS3, MORC1, PPEF1, NLGN4X, OPN5, PMAIP1, TACR3, C10orf71, RFPL4AL1, HCAR1, AGRN, HOXD9, WNT9A, INHBE, C1S, MICAL1, RCVRN, LRP8, NABP1, RASL12, KRT16, KASH5, MC5R, KCND2, ERBB4, HMG20B, KBTBD12, RAB36, PBX3, SATB2, WNT10B, MPZL3, B3GNT7, SYT16, SLITRK2, ADGRG4, IGFBP6, CCDC169, NOTCH2, AR, EPN3, GLRA1, OLFML3, NUAK2, OCSTAMP, LGR6, FCHSD1, TRPA1, A1CF, LDHB, SLC22A8, TNP1, ZC3H12C, CDX1, DLK1, CFH, TMEM266, MMP17, DNAH17, DLX6, CLDN1, LONRF3, MAOA, ANO2, SPMIP4, MYO3A, APLNR, LRTM1, SOX9, KCNS2, CD3E, KCNJ10, ANKRD6, AHRR, SV2C, NID1, CASP7, ERF, MYH6, CEP126, IRAK3, KL, MEPE, IL25, TRIM56, PIGZ, AGBL1, DMGDH, EGFLAM, IRF4, PABPC5, SPATA20, SPINK5, DLX1, SLC4A11, POU3F4, AK7, TCF19, MS4A4E, ITIH2, RANBP3L, PCDHB15, SIM2, SEZ6, JPH4, DKK1, HOXD10, ABCA7, ENAM, PRR35, MYZAP, RGS9, PTH2, EMX1, SLCO5A1, CSH2, RBPMS, SPHK1, MSR1, HLF, DSP, GRHL3, QKI, TRPS1, NCAN, EMILIN1, NOTO, TYRO3, MAP7, SULT1C4, GCK, CD226, GDF7, OVOL2, SLC13A3, SSTR2, PLEKHG3, ELMOD1, GDA, IL9, STX3, TGM3, CLDN34, GPR139, UNC5D, RHBDF1, DNAAF3, KLK4, ASB15, AMN, SPACDR, CACNA2D4, DES, SOX21, ALX1, PALM, C7orf33, UNC119, CD19, MFGE8, CHGB, INPPL1, SNTG2, RIN1, BCAN, EGFR, ZMAT4, MDGA1, UBE2QL1, LKAAEAR1, UBASH3B, TMEM144, LRRC61, PDLIM4, IMPDH1, C3orf80, SRRM3, SEL1L2, KCNA5, EPHB3, P2RY2, PTCH2, TSKS, PIM2, SLC24A2, SLC51B, FAM110D, MUC16, TGFB3, GRAMD1B, ZNF385D, CRLF1, NBPF14, NOTUM, RHOH, PCDHB8, TSPAN9, GABRG2, SLC22A3, DAGLA, PIEZO1, OR1F1, SLC29A1, SLC39A12, RFX4, GRIK3, SSTR3, CHRM1, ZFP36L1, NTSR2, EYA1, DISP3, OTOG, GAS1, S100B, RCAN2, BAMBI, CELSR1, GCM1, C1QL1, DENND2C, DDX31, H2BW1, ILDR2, HKDC1, MAP7D3, SMIM24, KCNT2, CCDC169-SOHLH2, FLNA, OR2AT4, NMUR1, BIRC7, ENPP1, EXOC3L1, LCNL1, XKRX, MSRB3, USH1C, B3GNT2, HOXC6, BMP5, EOGT, TRIM49D2, CES5A, PCDHGA1, SUCLG2, SOX3, PON2, EVC2, FHL2, CPT1A, CDO1, ELFN2, MIMS2, MAP1LC3C, ROM1, OR5C1, C2orf80, RXRG, NGB, MOBP, DACH1, RP1, EDNRB, KLHL1, PTX3, IGSF3, CES3, TTC9B, PRPH2, RAMP1, NEU2, BOC, GAREM2, AQP1, RHBG, RASSF9, GPR3, BARX2, KCNQ5, SCN2A, DCAF12L1, DOK6, SMOC2, PPP4R4, FSTL1, USP2, PCDHB6, HS6ST1, POTEJ, HTR3B, MICA, ATP2A3, SLCO4C1, SFN, C1RL, CUBN, ASB5, GLYATL2, VGLL3, CPLX1, WNT3A, NID2, PCOLCE2, RLN1, GSG1L, RARB, TNFRSF10D, ST8SIA2, VTCN1, OR11H2, DHCR24, EPHA8, GALNT15, VASH2, GLRA2, OR1B1, PAPPA, SYCP1, ADAM23, GCH1, WNT5B, BMP10, DCDC1, MEDAG, MAST4, GREM2, DGKB, CYP4F11, RAB13, HOXD1, ADISSP, GJB4, NOTCH1, TTPA, TFAP2D, SIM1, LFNG, ZNF560, WNT10A, CYBRD1, NBPF10, EPO, LACTBL1, RGS9BP, SLC13A1, AQP6, GPR62, CPNE6, TMEM200C, ANO1, NXPH4, ASTN2, DDX4, PHACTR2, KCNJ11, OTX1, TRIM49D1, KCNJ12, CFHR1, TEX15, DMBT1, GBX2, RND1, TRIM51, TCF23, P2RX2, NRIP2, ABCG4, CPLX4, TDRD9, SPOCK3, ARAP3, NFAM1, ADGRA2, LCN15, KCNS3, DRAXIN, PPM1H, SYT6, TRIM49C, FOXG1, COL21A1, TPO, CCDC89, MARCO, SNX7, SGCZ, CMTM3, PIRT, CCDC172, CRB1, ISM2, PNMA3, PLPPR4, MAGEA6, INPP5D, HUNK, PPP3R2, WT1, ZFP36L2, PGM1, EHHADH, PLSCR5, SPMAP2, NEURL1B, HTR2C, TLL2, NLRP1, GPR88, SLC24A4, TMEM229B, LINGO3, GREB1L, SLC6A6, PREX1, BARHL1, NWD2, DCN, CRB2, CNTNAP2, CYYR1, TEX9, GCNT2, ASS1, PLAT, RXRA, GSG1, LEMD1, RIMS1, CCER2, CIDEC, GRID1, FLRT2, TTBK1, MCOLN2, FAM111B, TYRP1, CTSC, HES2, ABCA4, NWD1, HMX2, TC2N, CLEC2A, INS-IGF2, BCL2, NGFR, CHST8, TRPC5OS, ORM1, ALPK3, ADAMTS14, BCO1, MAMSTR, TNNI2, TGFB2, PLXNB2, ATP2A1, CSH1, PRPS1L1, LRRIQ4, PDE6H, SLC27A6, STPG2, PDE1A, OR2T8, TGFB1I1, GOLGA8H, PDLIM3, SLC6A20, LY6H, CA4, FSCB, C6orf118, FAT3, PTPRR, TMEM171, LGALS1, SLC6A3, PNPLA5, ESRRB, SEC14L5, PROKR2, ADCY1, COL6A1, CA9, PAX1, BHMT2, ZAN, CRYBA2, SPOCD1, SCG5, TMEM150C, CRYGD, GPC4, CES4A, TBATA, CAMKV, ITPR2, OR13C9, KNG1, OTOGL, KLK3, DDX60, ATP4A, PRAMEF4, POU3F3, SLC13A2, FCHO1, TLL1, FGFRL1, KCNK6, ARHGEF26, BBX, DLX3, ACSS3, MSN, SLC45A3, PTHLH, S1PR1, PTPN20, ITGA11, CSPG5, TNXB, BAIAP3, ZNF467, SLC35F2, TNFSF14, CDH18, ITM2C, COL27A1, IL22, POU6F2, CKM, AQP4, CATSPERB, PXDN, OSTN, NEUROD2, MROH2B, CDHR1, KANK2, MYADM, TWIST2, ALX4, RGN, L3MBTL4, GIPR, THBD, ZBTB38, UNC5C, GRIN3A, CA14, LRTM2, SORCS3, RTP5, GLP1R, LECT2, CASQ1, PLA2R1, PRDM16, SLC19A3, DRC11, DDIT4L, PRKD1, KHDC3L, COL3A1, OR13D1, TNIK, PCDHGA2, ELFN1, ATP10B, ABCC8, TRPC5, EPHA6, DRD2, TRPM3, MMP15, ESX1, IMPG2, DPYSL3, OR2J3, RAB17, DPF3, CLEC10A, TES, P4HA2, FZD5, FAM25C, HTR3A, NCKAP5, CCND1, TRIM61, DAO, NLRP2, CACNG7, SLC22A16, KRT222, LMAN1L, METRN, HAPLN1, NTSR1, AGBL2, GPR15, OSBP2, CACNG8, MAB21L2, GLDC, PALM3, MRC1, ASIC1, ATOH1, ALDH1A2, PGR, AK1, MYOCD, YAP1, SLC44A3, SERPINA3, ITIH5, THBS4, GUCA1C, FGF6, GNAT1, HPD, ST8SIA1, LITAF, MMP11, KCNA3, OTOP3, SOX2, NRL, DOCK10, NECTIN3, AMBN, EPCIP, ASCL1, FGD4, DNAI2, HAS3, EEF1A2, MCC, WIPF3, AQP5, TEX13B, CHD5, POU4F2, SLITRK4, PRDM12, ARL4D, ADAMTS6, GFRA1, MACROD2, TGIF2, BCHE, ABCA10, WNT5A, REEP4, RFPL4A, NHLH1, BMP8B, GRIK1, ELF5, ARC, PCDHB7, FEZF2, PLEKHA4, IGF2, RFTN2, MMP25, ICAM5, TMEM132B, ADRA2B, PCYT1B, PTF1A, DCHS2, TSPEAR, HS3ST3A1, NFATC1, GNGT2, ZNF516, ASB18, GATAD2A, GCOM1, COL9A1, GPR78, A4GALT, DMRTA1, HS3ST5, NIM1K, PCDH17, CHIA, SLITRK3, FRMPD1, PAWR, C1orf94, TEX11, NR2E3, CPA2, RTN4RL2, OR1L6, EVC, PNPLA3, ANKRD35, FZD2, FBXO2, MTMR7, SLFN12, GOLGA8R, DIO2, CCDC8, ETNPPL, DAB1, DCLK3, COL14A1, GINS4, CDK2, NDRG1, LYPD8, TPM2, GNG3, DLX2, TREH, RTN4RL1, CRISPLD2, RPGRIP1, KCNJ2, ANKRD33, VTN, CHST7, NPVF, SERPINB13, CCL26, OR5V1, CXCR4, ABCB4, CABLES1, CDH23, TSHZ1, NCALD, GPR12, GLP2R, ALDH1A3, FGF10, TCF7L1, FAT1, MYBPC1, CHRM3, NMNAT2, GK2, RND3, C2CD4A, PCDHGB1, GOLGA8N, DLC1, PKP1, TMPRSS13, MYL7, CLCN4, ITGA7, LAMA1, CLIP4, HLX, ABCA6, PTPRZ1, ID4, TXNDC2, GRM2, REST, SBSN, OR1J2, PIANP, EMILIN3, PDE3A, ECE1, GRIP2, GLYATL1, TOX3, SIX6, FAM178B, PRRT4, RET, TMEM215, TRPC7, TBX21, ETV6, EPB41L4B, FOLH1, ATP2B4, UROC1, TANC2, KLHL4, MYH7, XKR9, OR1Q1, PCDHA1, FAM180B, NRN1, HMGCLL1, NBPF26, ITGB5, PSD, GLRA3, CTDSP1, GPR68, CTXN3, MDFIC, NDP, MMEL1, PTGIS, NTN1, F11R, MATK, CHN2, TF, PCSK9, RP1L1, SIK1, GLI3, PBX1, CABP1, CACNA2D1, FAM111A, FOXL2, LRRC31, PLD2, SPINK6, JADE2, TTR, PRAMEF20, CAMK2B, OBP2B, SOWAHC, CSF2, ORM2, NOX4, PRSS12, CPXM2, PCDHGA3, RLN2, OR13C4, SOX10, GPR63, GPR6, SMOC1, GABRA5, TAC1, FOXB1, BCL6B, ABAT, MLN, TMEM72, PTGFRN, IPCEF1, LRP5, SMYD1, TBX18, TRIM49B, PRNP, HES3, USH2A, SLC38A5, CFAP47, LNX2, ACTN1, CFAP91, FSD1, VEPH1, TBC1D26, EIF5A2, CPNE4, SCUBE1, SOX13, TRPM8, LAMC3, CFAP54, PLEKHG5, TTC9, OLIG3, PEX5L, COMTD1, PIWIL2, ATP1A4, SGCA, ACY3, RIPPLY1, MEI4, TRDN, FGF23, GATA3, HK3, MYO7B, IGF2BP2, NLK, MYT1, NNAT, OR2A1, EYA2, CILP2, NBPF19, AQP2, MSX2, RD3L, CLEC4D, GABRR3, AKAP4, THSD4, CACNA1S, BSPH1, FGFR1, OR2A42, NTN5, RPH3A, TAL1, ABTB2, SLC4A10, KLK11, FAM133A, RARA, DRP2, IL15, SMTNL2, CXCL14, LYPD6, FHAD1, NKAIN4, GALR1, VWA1, ABLIM3, PPP1R1A, BARHL2, AARD, F3, PLEKHA7, CABS1, GNGT1, PTPRO
Column: vdaf194_suppl_supplementary_tables_2.xlsx-DE_genes_SHH_vs_other-HGNC_ID

Paper: PMC12559851 (part 2 of 9)
